Paper: PMC4431437
Gene lists read by software from the paper's tables and supplementary files (Rummagene). Names were converted to human gene symbols, whatever the organism studied; row order is not kept.

Column: or-33-06-2689.nxml--Gene
Caption: annealing and extension at 60°C for 60 sec. The primer sequences are shown in **Table I**  Primer sequences used for PCR18Sβ-actinHIF1αESR1TWIST1FOXO2CDH1CDH2LOX1TGF-βSDF1
Genes (7): FOXO3 CDH1 CDH2 CXCL12 TWIST1 OLR1 ESR1
